Paper: PMC8684245
Gene lists read by software from the paper's tables and supplementary files (Rummagene). Names were converted to human gene symbols, whatever the organism studied; row order is not kept.

Column: 12859_2021_4506_MOESM2_ESM.xlsx-90HC-Gene
Caption: as well as pinpoint novel ones from the three populations (Table 3, Additional file **2**)  Additional file 2. Table containing the top 50 FineMAV candidates from the Han Chinese (90HC), Singaporean Indian (SSIP) and Singaporean Malay (SSMP) populations
Genes (28): ABCC11, C4orf17, CCDC138, CDH23, CLSPN, CSMD1, DGKB, DRC1, EDAR, F2RL1, IFRD2, ITGAX, LEPR, LRP2, LTN1, NAA25, OR1J2, PFKP, PLCB2, SEMA3F, SLC22A24, SLC38A3, STX1B, TRPM3, VRK1, ZAN, ZNF646, ZNF668

Column: 12859_2021_4506_MOESM2_ESM.xlsx-SSIP-Gene
Genes (34): AGBL4, APOBR, CLN3, COA7, CSNK1G1, CTNNA2, DGKE, EBAG9, ELAVL4, ERCC8, FAF1, FBXL19, FUT2, HSD3B7, KANK1, KIF1B, MAN2A2, MORN2, MPP7, NDUFAF2, NUDCD1, PCLAF, PRDM1, PRR14, RBPMS2, SETD1A, SH2B3, SLC24A5, ST8SIA6, STX4, TM9SF4, ZNF609, ZNF641, ZNF646

Column: 12859_2021_4506_MOESM2_ESM.xlsx-SSMP-Gene
Genes (32): ACTR1B, CADM1, CASP12, CDCP2, CDH15, COX5B, ECH1, EDAR, FAM178B, GLI1, HRNR, HSD17B4, ITGAX, MVB12B, NAA25, OR1Q1, OR51Q1, PARP1, PCDH15, PRR14, RBM18, SLC22A24, SMG6, SPTBN5, STX1B, TCHH, TRPM3, TSR1, VRK1, ZAN, ZNF646, ZNF668

Column: 12859_2021_Article_4506.nxml--Gene
Caption: positively selected variants as well as pinpoint novel ones from the three populations (Table **3**)  Top 10 FineMAV candidates from the Han Chinese (90HC), Singaporean Indian (SSIP) and Singaporean Malay (SSMP) populationsEDAR–OR5H8ZNF646F2RL1CCDC138AC117500.3DGKBAPOBRFBXL19CLN3STX4CSNK1G1PRR14FUT2MAN2A2ST8SIA6PCLAFACTR1BFAM178BTSR1ZANSLC22A24GLI1ZNF668
Genes (22): ACTR1B, APOBR, CCDC138, CLN3, CSNK1G1, DGKB, EDAR, F2RL1, FAM178B, FBXL19, FUT2, GLI1, MAN2A2, PCLAF, PRR14, SLC22A24, ST8SIA6, STX4, TSR1, ZAN, ZNF646, ZNF668
